Paper: PMC7759671
Source: Rummagene, which extracts columns of genes from supplementary tables. Genes are given as human symbols even where the study used another organism, and not in the table's order.

Column: DataSheet_1.doc-0-GEN
Caption: were purchased from Becton Dickinson (San Jose, CA, USA). Gating strategy is presented in **Figure 1S in Supplementary Files**  Click here for additional data file
Genes (8): FOXP3, HIF1A, SMAD2, SMAD3, SMAD4, SOCS1, STAT3, TCN1

Column: DataSheet_1.doc-1-GEN
Caption: were purchased from Becton Dickinson (San Jose, CA, USA). Gating strategy is presented in **Figure 1S in Supplementary Files**  Click here for additional data file
Genes (8): FOXP3, HIF1A, RORC, SMAD2, SMAD3, SMAD4, SOCS1, STAT3
